Paper: PMC6428690
Source: Rummagene, which extracts columns of genes from supplementary tables. Genes are given as human symbols even where the study used another organism, and not in the table's order.

Column: mmc2.xlsx-Primary_screen-Table_S2_related_to_STAR_Methods_List_of_siRNA_sequences
Caption: **Table S2**  Table S2. List of siRNA Sequences, Related to STAR Methods
Genes (83): MCM6, LIG3, NBN, XRCC2, CDC14B, RPA1, USP7, RFC2, USP20, SMARCA5, BAP1, ERCC5, PTEN, ESCO1, NAP1L1, USP1, DCLRE1B, GADD45A, POLR2F, HUS1, ESCO2, GTF2H3, BARD1, TOP3A, SMG1, PRMT6, RAD52, CDK12, RAD54L, MCM3, SHPRH, TOPBP1, MMS22L, POLB, DNMT3A, INO80D, INIP, BRCA2, ABRAXAS1, POLM, MCM2, PRKDC, TIMELESS, ORC5, RAD21, TOP2B, RRM1, FANCE, ATAD5, SMC3, PSMC3IP, SUMO1, MLH1, SSRP1, RAD51, MND1, FANCC, ATM, SMARCAL1, CDK7, POLD3, TENT4A, RAD51D, UBA1, CHEK1, BRCC3, ATR, SMARCA2, RNF168, POLH, ZSWIM7, ORC1, FANCD2, STAG3, USP10, RAD51C, KAT5, HELLS, CHEK2, XRCC4, CDK5, BRCA1, ABL1

Column: mmc2.xlsx-Secondary_screen-Table_S2_related_to_STAR_Methods_List_of_siRNA_sequences
Caption: **Table S2**  Table S2. List of siRNA Sequences, Related to STAR Methods
Genes (6): TIMELESS, CHEK1, MCM2, RFC2, HUS1, ATAD5
